Gene lists read by software from the paper's tables and supplementary files (Rummagene). Names were converted to human gene symbols, whatever the organism studied; row order is not kept.

Genes (211): ABCA8, ABCD3, ABHD11, ABI3BP, AEBP1, AKT3, ALG6, AMHR2, ANTXR1, ANTXR2, AOX1, ARMCX4, AZIN1, BCL11A, BCL2L11, BIRC5, BNIP3L, C7, CALD1, CAPZA1, CAV1, CAV2, CAVIN1, CBX3, CCDC80, CD24, CD2AP, CDC7, CDH11, CDK15, CDK16, CENPF, CEP112, CFB, CHCHD7, CHMP4C, CLDN3, CLDN4, CMTM6, CMYA5, CNRIP1, COL14A1, COL16A1, COL6A1, COL6A2, COPS5, CP, CPSF3, CREB3L1, CRMP1, CTIF, CTSK, CXXC5, CYRIB, DACT1, DCN, DCUN1D1, DEK, DERL1, DKK3, DNTTIP2, DPY30, DSP, EDIL3, EFEMP1, EHD2, ENOX1, EPCAM, EPDR1, ESRP1, EXOC3L1, EZH2, F11R, FAM91A1, FBN1, FBXL7, FDPS, FGF10, FRMD6, GNG2, GPBP1L1, GPRC5B, GRIA3, HACD2, HDGF, HEPH, HIP1, HJURP, HMCN1, HNRNPF, HOOK1, HOXC6, HTRA1, KCTD1, KDM3A, KLHL4, KLK7, KLK8, LAMA1, LPAR3, LRBA, LRP1, LRPPRC, LRRN4CL, LRRTM1, LTAP1, MAL2, MAP7, MAPK11, MAPRE2, ME1, MECOM, MEIS1, MGARP, MGP, MND1, MPP7, MRAS, MRPS18A, MTHFD2, NAA40, NAXD, NEDD4, NEXN, NID1, NID2, NOP58, OLFML1, PACC1, PALLD, PAPPA, PAX8, PBX3, PCGF1, PDGFRA, PDGFRB, PDIA6, PEG3, PGM2L1, PITRM1, PKP4, PLS3, POGK, POGLUT2, POLR2H, PPM1B, PPM1G, PPP1CB, PPP4R3B, PRICKLE2, PRKDC, PRKX, PSD3, PTGDR, PTGIS, PTPN12, PTPN6, PTTG1, PUS7, RAB11FIP4, RABGGTB, RACGAP1, RASGRF2, RBMS3, RECK, RFX5, RHOBTB3, RNF144B, RNF185, RPL39L, SCNN1A, SDC2, SERPINA5, SLC25A33, SLC25A39, SLC38A1, SMAD9, SMARCC1, SMG7, SORT1, SOX17, SPINT2, SRPK1, SRPX2, SULF2, TBL1XR1, TCEA2, TCF21, TDP2, TDRKH, TEC, TEK, TFB2M, TFE3, THBS1, TNS2, TPM1, TRMT6, TRPC1, UBAP2L, UCHL5, UNG, VAMP8, WFDC2, WWC2, XPO5, XPR1, ZFHX4, ZNF217, ZNF778, ZNHIT1
Column: ganc-08-784-s002.xlsx-216_From_LCM-Unnamed_2
Caption: 216 significantly differentially expressed genes, 100 of which are upregulated and 116 are downregulated (**supplementary table**)

Paper: PMC5755724
